Paper: PMC3680497
Source: Rummagene, which extracts columns of genes from supplementary tables. Genes are given as human symbols even where the study used another organism, and not in the table's order.

Column: pone.0065677.s007.pdf-0-Symbol
Caption: and new DNA synthesis during homologous recombination repair (CDC45L [36], GINS1 [36], MCM10 [37]; **Table S4**)  DEGs involved in the oxidative generation and repair of DSBs. Gene symbol, summarised function and literature reference of DEGs directly or indirectly involved in oxidative stress and homologous recombination repair of oxidatively-generated DSBs.(PDF)  Click here for additional data file
Genes (10): NOX4, GSTM2, BRCA1, CDC45, GINS1, PTGS2, SMAD3, CLSPN, TIPIN, MCM10
